Paper: PMC9392789
Gene lists read by software from the paper's tables and supplementary files (Rummagene). Names were converted to human gene symbols, whatever the organism studied; row order is not kept.

Column: 41698_2022_302_MOESM2_ESM.xlsx-Supplementary_Data_1-Unnamed_1
Caption: signature, along with its gene composition and method of application, has been previously extensively described7,9,**1**  Supplementary Data 1
Genes (463): ABCC5, ABL1, ACTR2, ADH4, AFAP1, AHI1, AKIRIN2, ALKBH7, ANAPC1, ANAPC10, ANAPC11, ANAPC13, ANAPC2, ANAPC4, ANAPC5, ANAPC7, ANKRD10, ANKRD36C, ANLN, ANTXR1, AOC2, ARF1, ARGLU1, ARHGAP11A, ARHGAP11B, ARHGEF39, ARL4A, ARL6IP1, ASF1B, ASIP, ASXL1, ATAD2, ATL2, ATM, ATOSA, ATR, ATRIP, AURKA, AURKB, BIRC2, BIRC3, BIRC5, BMP2, BORA, BRCA1, BRD8, BTBD3, BTNL9, BUB1, BUB1B, BUB3, CASP3, CCDC107, CCN4, CCNA1, CCNA2, CCNB1, CCNB2, CCNB3, CCND1, CCND2, CCND3, CCNE1, CCNE2, CCNF, CCNH, CDC14A, CDC14B, CDC16, CDC20, CDC23, CDC25A, CDC25B, CDC25C, CDC26, CDC27, CDC45, CDC6, CDC7, CDCA2, CDCA3, CDCA5, CDCA7, CDCA7L, CDCA8, CDH1, CDH24, CDK1, CDK2, CDK4, CDK6, CDK7, CDKL5, CDKN1A, CDKN1B, CDKN1C, CDKN2A, CDKN2AIP, CDKN2B, CDKN2C, CDKN2D, CDKN3, CENPA, CENPE, CENPF, CENPL, CENPQ, CENPU, CEP20, CEP55, CEP70, CHAF1B, CHEK1, CHEK2, CIP2A, CIT, CKAP2, CKAP2L, CKAP5, CKS1B, CKS2, CLSPN, CNIH4, CNTROB, COQ6, CPLANE1, CREBBP, CREBZF, CTNNA1, CUL1, CYP4V2, DBF4, DCTPP1, DEPDC1, DEPDC1B, DHFR2, DKC1, DLGAP5, DNAH11, DNAJB1, DNAJB6, DNMT3B, DONSON, DSCC1, DTL, DYNLL1, E2F1, E2F2, E2F3, E2F4, E2F5, E2F6, E2F8, ECT2, EEIG2, EFHC1, EIF5A2, ELOA, ENTREP3, EP300, ERN2, ESCO2, ESPL1, ETV4, EXO1, EZH2, FAM111B, FAM216A, FANCD2, FANCI, FEN1, FOXM1, FZR1, G2E3, GABPB1, GADD45A, GADD45B, GADD45G, GAS1, GAS2L3, GAS6, GCLM, GCSAM, GINS2, GMNN, GOLGA8A, GPSM2, GRPEL1, GSE1, GSK3B, GTSE1, H1-0, H2AC6, H2AX, H2BC21, H4C3, HBG2, HDAC1, HDAC2, HDAC3, HDAC4, HDAC5, HDAC6, HDAC8, HELLS, HIF1A, HINT3, HJURP, HLA-DRA, HMG20B, HMGB2, HMGB3, HMMR, HORMAD1, HP1BP3, HSPA1L, HSPA2, HSPA4, HSPA8, HSPB8, IDO1, IER5, IFIT2, IL6, IL7R, INPP5K, INSIG2, INTS8, IQGAP3, IRAK1, IVNS1ABP, JPT1, KBTBD2, KIF11, KIF14, KIF20B, KIF23, KIF2C, KIF5B, KIFC1, KLF6, KLF9, KMO, KNSTRN, KPNA2, LARP1, LBR, LIPH, LMNA, LRATD2, LRIF1, LRRC17, LTBP3, MAD1L1, MAD2L1, MAD2L2, MAP2K6, MAPK13, MASTL, MBOAT1, MCM10, MCM2, MCM3, MCM4, MCM5, MCM6, MCM7, MCM8, MCM9, MDM2, MELK, MEN1, MEPCE, MGAT2, MIS18BP1, MKI67, MND1, MPEG1, MSH2, MSH5, MSL1, MYC, MZT1, NASP, NCAPH, NCOA3, NDC80, NDE1, NEIL3, NEK2, NFE2L2, NLRP2, NNMT, NR2F6, NUF2, NUP35, NUSAP1, NXF1, OLR1, OPN3, ORC1, ORC2, ORC3, ORC4, ORC5, ORC6, PAQR4, PBK, PCBP1, PCF11, PCNA, PIF1, PIMREG, PKMYT1, PLAG1, PLCXD1, PLEKHG4B, PLK1, PNRC2, POLD3, POLQ, PPP1R10, PRC1, PRKDC, PRR11, PSMG3, PSRC1, PTTG1, PTTG2, PWP1, RAD21, RAD51AP1, RAD51C, RAD54L, RAN, RANGAP1, RB1, RBBP8, RBL1, RBL2, RBX1, RCAN1, RFC2, RFC4, RGS3, RHNO1, RHOBTB3, RHPN1, RIDA, RIGI, RPL37, RRM2, RRP1, RSRP1, RUMY1, RUMY2, RUNX1, SACK1D, SAP30, SAPCD2, SCYL1, SELENON, SEPHS1, SERPINB4, SFN, SFPQ, SGCD, SGO2, SH3GL2, SHCBP1, SKA3, SKP1, SKP2, SLBP, SLC17A2, SLC1A3, SLC25A29, SLC39A10, SMAD2, SMAD3, SMAD4, SMC1A, SMC1B, SMC3, SMC4, SMTN, SORBS2, SPAG5, SPDL1, SRD5A1, SREK1, SRSF3, STAG1, STAG2, STAT1, STAT5B, STIL, STK17B, SUCLG2, TACC3, TBC1D8, TFDP1, TFDP2, TGFB1, TGFB2, TGFB3, TIMP1, TMED7, TOP2A, TOPBP1, TP53, TPX2, TRIP13, TRMT2A, TROAP, TSC22D1, TTC38, TTK, TUBA1A, TUBA3D, TUBA4A, TUBB, TUBB2A, TUBB4B, TUBD1, UBE2C, UBE2D3, UBE2F, UBE2S, UBE2T, UBR5, UBR7, UNG, USB1, USP1, VANGL1, VPS25, WDR76, WDR90, WEE1, WEE2, WSB1, XBP1, XPO4, XPR1, YEATS4, YWHAB, YWHAE, YWHAG, YWHAH, YWHAQ, YWHAZ, ZBTB17, ZC3H3, ZC3HC1, ZCCHC14, ZNF248, ZNF367, ZNF414, ZNF521, ZPBP, ZRANB2, ZWINT
